Paper: PMC12150328
Gene lists read by software from the paper's tables and supplementary files (Rummagene). Names were converted to human gene symbols, whatever the organism studied; row order is not kept.

Column: pr4c01046_si_002.xlsx-NEW_candidates_1_1FC-Genes
Genes (583): AAK1 AAMP ACACA ACAD8 ACAT1 ACIN1 ACTG1 ACTR10 AGFG2 AGPAT2 AHCTF1 AHCYL1 AKR1B1 AKR1B10 AKR1C1 AKR1C2 AKR1C3 ALDH18A1 ALDH1A3 ALDH3A1 ALDH4A1 ALDOC ALPP ANKFY1 ANKRD13B ANKS1A ANLN ANXA3 AP2A1 APP ARF5 ARHGEF40 ARIH2 ARNT ARRB1 ARRDC1 ASPH ATP2C1 ATP5F1B ATXN10 ATXN3 BANF1 BAZ1B BCAR1 BCCIP BCL10 BCLAF1 BKGD BMP2K BOLA2 BPNT2 BRD4 BZW1 C19orf33 C1QBP CALD1 CAPG CARHSP1 CASKIN2 CAVIN2 CBFB CBL CCT5 CD109 CD70 CD81 CDA CDCA2 CDH1 CDH3 CDK2 CDK5 CDKN2B CFL1 CFL2 CHAMP1 CHD4 CHD8 CHMP1A CIT CKAP4 CLDN7 CLIP2 CLPB CLTA CNPY2 COG3 COIL COPS7B CORO1B COX17 CPNE1 CPOX CREBBP CRELD2 CST3 CTBP1 CTH CTSC CYB5A CYCS CYRIB DAPK1 DAZAP1 DCBLD2 DCP1A DCTN1 DCTN3 DCTN6 DDAH1 DDAH2 DDB2 DDRGK1 DDT DDX18 DDX21 DDX3X DDX46 DDX52 DDX6 DERPC DHFR DIDO1 DLD DMAP1 DMBT1 DNAJA1 DNAJA2 DNASE2 DNMT1 DNTTIP1 DOLPP1 DPYSL3 DSC3 DSEL DSG3 DSP DST DSTN DUS3L ECHS1 EDC4 EEF1D EHBP1L1 EHD3 EHMT1 EIF3K EIF4A1 EIF4A2 EIF4E EIF4G1 ELF1 EML3 ENDOG ENO1 EPB41L1 EPHB2 EPS15 EPS8 EPS8L2 ERP44 ESF1 ESYT2 ETFDH EXOSC8 FABP4 FAM107B FAM120A FAM3C FAT2 FBLIM1 FBP1 FDFT1 FDPS FERMT1 FHL2 FHOD3 FILIP1L FKBP8 FLNB FMC1 FN1 FXYD3 FZD6 G6PD GEMIN2 GFM2 GGA1 GIPC1 GLG1 GLRX5 GLS GNB1 GPATCH8 GPC1 GRIPAP1 GRPEL1 GRWD1 GSK3A GSN GSPT1 H1-1 H1-2 H1-3 HBA1 HINT1 HINT3 HLA-A HMGCS1 HNRNPA2B1 HNRNPUL2 HP1BP3 HPGD HSD17B4 HSPA2 HSPA9 HSPD1 HSPG2 HSPH1 HTATSF1 IFI16 IFITM1 IFITM3 IGF2 IGFBP6 IL18 IL1RN IMPDH2 INCENP INTS4 IQGAP1 IQGAP3 IRS2 ISY1 ISYNA1 ITGAV ITPK1 JUNB KCTD12 KDM2A KHDRBS1 KIAA1217 KIF14 KIF20A KIFC1 KLC1 KLC2 KPNA6 KRR1 KRT13 KRT18 KRT4 KRT7 KRT8 KRT85 KTN1 LAMA3 LAMB3 LAMC2 LAMTOR1 LARP1 LCN2 LEO1 LGALS7 LGALS9 LIMA1 LOXL2 LPCAT4 LRRC59 LRRFIP1 LSM12 LSM14B LUC7L LUC7L3 MAFF MAP2K1 MAP4 MAP4K5 MAP7D1 MAPRE1 MATR3 MAVS MAX MBP MCM5 MDC1 MDH2 MDK MED19 MELTF MFSD6 MISP MKI67 MPZL2 MRPL28 MRPL49 MRPS6 MT-ND2 MTAP MTCL2 MYBBP1A MYL6 NCAPH NCOR2 NDRG1 NDUFA2 NDUFA7 NDUFA8 NDUFAB1 NDUFS1 NECAP2 NFAT5 NFATC2IP NFIA NHSL3 NIT1 NOA1 NOL7 NOSIP NPEPPS NR3C1 NRBP1 NUCB1 NUDT15 NUDT5 NUF2 NXF1 OAS1 OAT OGT ORC2 OTUD7B P3H2 P4HA1 P4HB PACSIN3 PAK2 PARP1 PCBP1 PCNP PDLIM1 PDLIM5 PDS5A PDS5B PDZK1IP1 PGM2L1 PHF5A PHLDA2 PIGR PKM PKP1 PLAT PLCB3 PLCD3 PLOD1 PLPP1 PLS1 PLSCR1 PLXNB2 PMPCB PNKP POLD1 POLD3 POLR1C POLR2A PPIF PPIL1 PPIP5K2 PPL PPME1 PPP1R12A PPP1R13L PPP1R18 PPP1R2 PPP4R2 PRDX1 PRDX2 PRDX3 PRKAR1B PRKCI PRKCSH PROM2 PRPS2 PRPSAP2 PRRC2C PSIP1 PSMC3 PSMC4 PSMD11 PSMD7 PSME4 PTGES3 PTGFRN PTGR1 PYCARD RAB33B RAB34 RAB5A RAB7A RABL6 RAI1 RASAL2 RBFOX2 RBM39 RBM4 RBMXL1 RBX1 RDH10 REL REPIN1 REXO4 RIC1 RIN1 RIOX2 RMP64 RNASEH2B RNF126 RNH1 RPL14 RPL18 RPL19 RPL29 RPL3 RPL36 RPL3L RPL9 RPLP1 RPS11 RPS21 RRBP1 RRM1 RRP12 RRP9 RSU1 S100A11 S100A13 S100A2 S100A4 SAFB SAFB2 SAMD9 SAMHD1 SAP30BP SCAF1 SCRN1 SDC1 SDCBP SDE2 SDF4 SDHD SEMA4B SEPTIN11 SERPINB13 SERPINB5 SET SF3B1 SGTA SH3BP1 SHROOM3 SLC1A5 SLC25A24 SLC2A1 SLC38A2 SLC3A2 SLC44A1 SLC52A3 SLC7A5 SLCO4A1 SMAD4 SMARCA4 SMARCA5 SMARCAD1 SNAP29 SNCA SNW1 SNX1 SNX3 SON SOWAHC SPATS2L SPCS1 SPIN4 SPINT2 SPRR1B SQSTM1 SRP14 SRSF10 SRSF11 SRSF6 SRSF8 SSNA1 SSR4 ST14 STAM2 STAT1 STAT3 STAT5B STAT6 STAU2 STIM1 STX5 SUCLA2 SUCLG1 SUN1 SUN2 SURF2 SURF6 SZRD1 TACC2 TAF10 TBC1D2 TBL1XR1 TCP1 TES TGFBI THAP4 THBS1 THOC7 TIGAR TJAP1 TJP2 TMOD3 TMPO TNFAIP2 TNPO1 TOP1 TOP2A TOP2B TOR1A TOR1AIP1 TP53 TP53RK TPD52L1 TPRN TPX2 TRA2A TRA2B TRAFD1 TRAPPC3 TRIM25 TRIM29 TRIO TRMT11 TSSC4 TTC9C TTI1 TUBA1B TUBA1C TUBA4A TUBB2A TUBB4B TUBGCP3 TUFM TXN TXNDC9 TXNRD1 TXNRD2 UBAP2L UBE2M UBE2Z UBFD1 UGDH UGT8 UNC45A UQCRC1 VAPA VCP VEZF1 VPS37A VPS45 VTN WASHC2C WDFY1 WDHD1 WDR4 WDR77 XPO5 YBX1 YWHAB ZFP91 ZFYVE19 ZKSCAN1 ZYX
